Paper: PMC8542868
Source: Rummagene, which extracts columns of genes from supplementary tables. Genes are given as human symbols even where the study used another organism, and not in the table's order.

Column: fonc-11-662055.nxml--Gene
Caption: frequency of BRCA1 and BRCA2 mutations in GI cancers varies between tumor entities (see **Table 1**)  Mutation frequencies of BRCA1, BRCA2, and of other frequently mutated DDR genesBRCA1g: 1–7§BRCA2g: 3–12~PALB2ATMATRCHK2WRNoverall HRR Mut
Genes (7): PALB2, BRCA2, ATR, ATM, WRN, BRCA1, CHEK2
